Paper: PMC6601318
Source: Rummagene, which extracts columns of genes from supplementary tables. Genes are given as human symbols even where the study used another organism, and not in the table's order.

Column: HEP4-3-971-s002.xlsx-Sheet1-Unnamed_7
Caption: the PDX tumors (first generation) compared to their matched biopsies (Fig. 3A; Supporting Table **S3**)  Click here for additional data file
Genes (44): ASPN, ATF1, B3GNT2, C1QA, C1QB, C1QC, CCND2, CD300LF, CD34, CD93, CDH13, COL6A3, DCN, DIPK2B, ESM1, FABP4, FAM107A, FGR, GIMAP6, GPIHBP1, GPR65, GZMB, IGFBP7, ITGA4, ITK, MPEG1, MS4A6A, MS4A7, MXRA5, NACA2, OR51E1, PCDH12, POSTN, PRND, RNASE6, RPS17, SNX20, TMEM273, TSHZ3, TXNDC11, TYROBP, VKORC1, VSIG4, ZEB2
